Gene lists read by software from the paper's tables and supplementary files (Rummagene). Names were converted to human gene symbols, whatever the organism studied; row order is not kept.

Genes (147): ATP6V1E1, MYO5A, CAPN2, ITGA6, NRN1, ACTR3B, ANO6, SCN2A, GRIA2, AGFG1, CD99, DCLK1, PBXIP1, GNG12, SNAP25, ITSN2, CACNA2D1, H4C1, FARSA, DENR, ANXA5, HADHA, CCNY, OLFM3, HPRT1, SLC4A10, COA7, TUBB3, GSK3A, FBXL16, ARPC1B, CADM3, ATP6V1A, PIP5K1C, BST2, LIMS1, FABP3, GPM6B, AP3M2, EPHX1, PRKCE, IRGQ, MAP2K4, AP3B2, H3-3B, STX1A, DMXL2, CAMKK2, CEP170B, ARL8B, PSAT1, SMPD3, WDR7, HSPB8, NAMPT, KIF5C, ATP6V1H, SLC25A46, DNAJC6, MARK1, ERLIN2, SRPK2, NPTX2, NAPG, C2CD2L, RAB31, GAS7, C4A, VSNL1, R3HDM2, SLITRK1, SCIN, SGTB, NUP88, ATP6V1C1, DYNC1LI1, TRIM25, KLC2, NCALD, PALM2AKAP2, DGKI, DNM1L, MAPK10, AGAP2, LMNB1, BAIAP2, CAPG, NEK7, MSN, BRAF, CDK16, SYT12, PLCL2, FHL1, SHISA7, CAMK4, ROCK2, DYNC1I1, NUMBL, SH3GLB2, RAB18, KCNMA1, ARHGAP44, SNX30, GNAZ, TIPRL, ATP6V1D, GNAI1, KCNQ2, GMPR, ACTN2, SIRPA, ITGB1, EML2, NF1, HGS, LRRC40, ARHGEF2, PPP5C, CAPNS1, CAP2, KATNAL1, CRYM, FSD1, PAK1, ABR, PDHA1, RASAL2, PDHB, DPYSL4, PPM1H, SYNPO, PRDX1, AP3D1, FOLR2, STXBP5L, RAB3GAP1, UTRN, MLIP, WASF1, CALCOCO1, AP2A1, OLFM1, DPP6, NRBP1, STAM, CYTH3
Column: 13024_2021_462_MOESM2_ESM.xlsx-Table_S3-Table_S3_Significantly_enriched_proteins_identified_in_AD_CTE4_and_FTD-MAPT
Caption: was previously determined with detailed neuropathological characterization to assess for neurodegenerative disease-associated pathologies (Table **S1**)  Additional file 2. Table S1. Demographics and traits: Cases are grouped according to diagnosis. Case number is either Emory (letter followed by numbers) or Boston University (4-digit number). Age, Sex, PMI (postmortem interval), and brain region are shown for each case. Batch indicates the TMT batch numbers (1–10). Channel within batch is listed in 2 columns, both as a single number and as a 3-digit number with letter. Platform designates which mass spectrometer was utilized, either the Fusion 1 or Lumos. Demographic summary chart is also included. Table S2. ANOVA output for CTE/FTLD-MAPT dataset: ANOVA data for 6713 proteins without missing values across 10 batches. All combinations are shown between control and neurodegenerative diseases including p-values and differential expression. Corresponding data from the AD TMT dataset for each of the proteins is also included in columns BK and BJ. Table S3. Significantly enriched proteins identified in AD, CTE 4 and FTLD-MAPT and Gene Ontology for Biological Process, Molecular Function and Cellular Component. Table S4. kME Values for proteins within each module following WGCNA of the CTE/FTLD-MAPT TMT dataset. Table S5. Raw abundance data from CTE/FTLD-MAPT TMT Proteome. Table S6. WGCNA module number, color and size

Paper: PMC8235576
